Paper: PMC3875437
Gene lists read by software from the paper's tables and supplementary files (Rummagene). Names were converted to human gene symbols, whatever the organism studied; row order is not kept.

Column: pone.0083502.s002.xlsx-Table_S5_LLhF-Unnamed_22
Caption: the poor correlation with repression. Other physico-chemical scales are listed in Table S20 in **Data S2**  Supporting tables. Table S3. Values from repression assay for LacI-11 variants. Table S4. Values from repression assay for LLhR variants. Table S5. Values from repression assay for LLhF variants. Table S6. Values from repression assay for LLhG variants. Table S7. Values from repression assay for LLhG/E62K variants. Table S8. Values from repression assay for LGhG variants. Table S9. Values from repression assay for LLhP variants. Table S10. Values from repression assay for LPhP and LPhP57cs variants. Table S11. Values from repression assay for LGhP variants. Table S12. Values from repression assay for LLhS variants. Table S13. Values from repression assay for LLhS/R51S variants. Table S14. Values from repression assay for LLhS/D62N variants. Table S15. Values from repression assay for LLhS/R51S/D62N variants. Table S16. Values from repression assay for LLhT variants. Table S17. Values from repression assay for LLhT/V52A variants. Table S18. Values from repression assay for LLhA variants. Table S19. Values from repression assay for LLhA/Q55A variants. Table S20. Physico-chemical properties of amino acids.(XLSX)  Click here for additional data file
Genes (5): BRI3 C4A C6 C7 C9

Column: pone.0083502.s002.xlsx-Table_S11_LGhP-Unnamed_25
Genes (27): ACKR2 ARHGEF15 ATP5PF BAG6 C2 C3 C4A C5 C6 C6orf47 C7 CD80 DIO2 DIO3 F2 F3 F5 F7 GPANK1 HMX1 MAB21L3 MSH5 OR6A2 PLEKHM1 PRB3 RLN2 TWF1

Column: pone.0083502.s002.xlsx-Table_S13_LLhS_R51S-Unnamed_25
Genes (11): ACKR2 ATP5PF C2 C6 DIO2 F11 F12 F2 HSPB8 PLEKHM1 WHR1

Column: pone.0083502.s002.xlsx-Table_S17_LLhT_V52A-Unnamed_25
Genes (28): ACKR2 ARHGEF15 BAG6 C3 C4A C5 C6 C6orf47 C7 C9 CD80 CLIC1 DIO2 DIO3 F11 F3 F5 F7 F8 GPANK1 HMX1 MAB21L3 MSH5 NDUFA2 SEMA4D TWF1 UBA7 WHR1
